Paper: PMC5682864
Source: Rummagene, which extracts columns of genes from supplementary tables. Genes are given as human symbols even where the study used another organism, and not in the table's order.

Column: 12864_2017_4207_MOESM4_ESM.xlsx-STable_2C-Gene_description
Caption: and the legends did not correspond with the correct documents for Additional files 2, **4**  Table ST2 A-C Differential gene expression analysis of neutrophils. Comprehensive gene expression analysis table of neutrophils infected with yeast (A) and hyphae (B). Each condition was tested against the uninfected PMN control. Union of all 318 protein-coding DEGs in neutrophils (C). (XLSX 19149 kb)
Genes (241): ABI2 ACTG1 ADNP2 ALDOB ANKRD29 AP1G1 APLN ARAP2 ARF4 ARIH1 ARL5B ARL6IP1 ARMCX3 ATF3 ATF4 ATP1A1 ATP6V1D AZIN1 B3GNT5 B4GALT1 BABAM2 BCAS2 BCL2A1 BFAR BHLHE40 BIRC3 BRD8 C17orf107 C3AR1 C5AR1 CACNA1H CASS4 CASTOR1 CCDC169 CCDC28A CCDC66 CCRL2 CD55 CD69 CD83 CDADC1 CDC42EP2 CDC42EP3 CDKN1A CEBPZOS CHD1 CHKA CHMP2B CHRNA3 COL5A1 COXFA4L3 CTU2 CUEDC2 CUL9 DCLK1 DCT DDIT3 DOCK6 DTWD2 DUOX1 DYNLT1 DZIP3 E2F1 EFNA5 EFNB1 EFNB2 EFS EHD3 EIF2B4 EIF3J EIF4E3 EIF5A2 ERLEC1 ERVV-2 ESPN FAM161A FBL FBXL2 FBXO39 FNBP1 FNBP1L FNDC1 FOXN4 FOXR2 GABBR1 GJA4 GLYATL3 GNAT3 GNB5 GPM6A GPR22 GPR82 GSTK1 GSTM4 H1-7 HAS2 HAS3 HAUS5 HAUS6 HDAC7 HES2 HOXD10 HPS4 HSPA14 ICAM4 IL11 IL11RA IL12B IL12RB1 IL15RA IL27RA IMPACT IQCF2 IQCF3 IREB2 IRF8 ISL1 ITIH5 IVL IZUMO1 IZUMO2 JARID2 KDSR KLF3 KLF8 LANCL3 LGI2 LGR4 LMO3 LYG1 LZTR1 LZTS1 MANF MAP1S MAP3K6 MAP6 MAP9 MCEMP1 MED18 METTL21A MOBP MTFP1 MUSK MYOM3 NDUFC1 NEURL3 NEUROD1 NGB NINL NKX2-5 NPPA NPY1R NPY2R NPY4R NRG4 NT5M OR9H1 ORC5 OTUD3 PDE2A PEX11A PHKG1 PLA2G1B PLAAT3 PLCB3 PLEKHF1 PLOD3 PNLIP PPIG PRSS58 PTPRE PTPRK QTRT2 R3HDM1 R3HDM2 RAB3GAP1 RASSF8 RD3L RHOJ RIF1 RIMBP3C RNF25 RPL37 SALL1 SCUBE2 SEC23A SELP SERINC5 SERPINB8 SIGLEC6 SIRPB1 SKOR1 SLC16A10 SLC16A5 SLC25A18 SLC29A2 SLC37A4 SMIM2 SPAG11B SPRY1 SPRYD4 SQSTM1 STK4 STX7 SURF2 SVOP TAAR8 TAF11 TAT TBC1D22A TFE3 TFEC THOC6 TIPE3 TLNRD1 TM4SF4 TMEM14C TMEM167B TMEM33 TOP2B TPBGL TPSAB1 TRIM13 TRPC6 TTC9 TUBGCP6 TULP4 USP20 VAV3 VNN1 WDR11 WNT16 WT1 ZAP70 ZBTB40 ZMYM4 ZNF18 ZNF224 ZNF227 ZNF296 ZZEF1

Column: 12864_2017_4207_MOESM4_ESM.xlsx-STable_2C-Unnamed_3
Genes (314): ABI2 ACTG1 ADNP2 ALDOB ANKRD29 AP1G1 APLN ARAP2 ARF4 ARIH1 ARL5B ARL6IP1 ARMCX3 ATF3 ATF4 ATP1A1 ATP6V1D AZIN1 B3GNT5 B4GALT1 BABAM2 BCAS2 BCL2A1 BFAR BHLHE40 BIRC3 BRD8 C17orf107 C3AR1 C5AR1 CACNA1H CASS4 CCDC169 CCDC28A CCDC66 CCL3 CCL3L1 CCL4 CCRL2 CD55 CD69 CD83 CDADC1 CDC42EP2 CDC42EP3 CDKN1A CHD1 CHKA CHMP2B CHRNE CHSY1 COMMD5 COXFA4L3 CREM CWF19L1 CXCL1 CXCL2 CXCL8 DCUN1D3 DDIT3 DDX18 DDX21 DNTTIP2 DOT1L DPF2 DUSP2 DUSP5 DYNLT3 EAF1 EBPL ECD EDN1 EGR1 EGR2 EGR3 EHD1 EHD4 EIF2AK3 EIF3J EIF4A3 ELF1 ELL2 ESCO1 ETF1 ETS2 FAM177A1 FBXL4 FBXO34 FCAR FOS FOSB FOSL1 FOSL2 FRAT1 FRMD4B FUNDC2 GADD45B GBP1 GCH1 GLA GNA13 GNAI3 GNL2 GNPDA1 GPR132 GPR65 GPX1 GTF2B GTF2H1 H3-3B H3-5 HBD HBEGF HBP1 HCAR2 HCAR3 HECA HHIP HMGA1 HMGCS1 HNRNPF HPS5 HS3ST3B1 HSPA6 HSPA9 ICAM1 IER3 IL10RA IL1A IL1B IL1R1 IL1R2 IL1RN INIP INSIG1 IRAK2 IRF2BP2 IRF2BPL ISCA1 ISG20L2 ITGA5 IVNS1ABP JMJD6 JMY JOSD1 JUNB KATNBL1 KLHL15 KLHL24 LAMB3 LATS2 LIF LIG4 LIPN LMAN2L LONRF1 LPCAT1 LRRC58 LYSMD3 MAFB MAFF MAFG MAP3K13 MAP3K8 MAP3K9 MAPK6 MAPKAPK2 MAPRE1 MAT2A MCEMP1 MED9 METTL21A MFAP3L MORF4L2 MTMR9 MYBPC2 MYH11 NAA15 NECAP1 NFE2 NFE2L2 NFKBID NIM1K NKAPL NLRP3 NR1D1 NR1D2 NR4A1 NR4A2 NR4A3 NSMAF NUAK2 OLR1 OSBP OSM OXSR1 PDHA1 PFKFB3 PHACTR1 PI3 PI4K2A PIP4P1 PLAU PLAUR PLEK PLIN2 PMAIP1 PNP PNPLA8 POLR1F POMP PPIF PPP1CB PPP1R10 PRNP PROK2 PRTG PSD4 PTX3 PURB RAB1A RAB20 RAB21 RAB3D RAB8B RALGDS RANBP2 RBKS REL RILPL2 RIPK2 RLF RNMT RPA3 RPL3L RPRD1A RPS14 RRAGC RUBCNL SAMSN1 SDE2 SEC24A SELENOK SEMA4B SENP2 SERP1 SERPINB9 SETD1B SFMBT2 SIN3A SIRT1 SKIL SLC12A4 SLC19A2 SLC20A1 SLC25A36 SLC30A6 SLC3A2 SLC7A5 SMPDL3B SPATA13 SPTY2D1 SQSTM1 SRGN SRSF3 STRAP STX18 SUCO SYAP1 SYNCRIP TAF13 TAGAP TBC1D23 TBC1D7 TFRC TGIF1 TGIF2 TICAM1 TMCC3 TMEM170B TMEM185B TNFAIP6 TNFSF14 TOMM34 TOP1 TP53INP2 TPM4 TRAF1 TREM1 TRIB3 TRIM39 TSC22D2 TTPAL TUBA1C TXNDC11 UAP1 UBA52 USP36 USP42 VDR VEGFA VPS18 VPS26A VPS37B WDR47 WTAP XBP1 ZBTB21 ZBTB35 ZC3H12A ZNF217 ZNF263 ZNF267 ZNF331
